Paper: PMC6943912
Gene lists read by software from the paper's tables and supplementary files (Rummagene). Names were converted to human gene symbols, whatever the organism studied; row order is not kept.

Column: nihms-1534235.nxml--Gene
Caption: we compared genetic changes for mNPH (CEM43 30), 8 Gy radiation and in combination. **Table 1**  This table demonstrates differential RNA-based gene expression, in linear fold change, for various immune and/or cytotoxic relevant genes, as compared to control. Several genes including HSP70, MDM2, Gadd45 and CXCL10, were dramatically altered following low dose (CEM 30) mNPHICAM-1CD86CXCL10CXCL11CXCR3TLR4TLR3ERK1 (MAPK3)ERK2 (MAPK1)MAPK11MAPK14Bcl-2BaxPUMA (bbc3)CASP8CASP3Gadd45Bim (bcl2l11)survivinmTORHSP70 (hspab1)MDM2Fas
Genes (13): CXCR3 CXCL11 CASP8 CXCL10 BCL2 MAPK11 CASP3 MAPK14 TLR3 TLR4 ICAM1 CD86 MDM2
